Paper: PMC7395045
Source: Rummagene, which extracts columns of genes from supplementary tables. Genes are given as human symbols even where the study used another organism, and not in the table's order.

Column: 204_2020_2767_MOESM3_ESM.xls-Joined-Selvaraj_S_Oh_JH_Borlak_J_An_adverse_outcome_pathway_for_diclofenac_induced_immune_mediated_and_allergic_hepatitis_Archives_of_Toxicology
Caption: Supplementary file3 (XLS 35 kb)
Genes (56): BCL2, BCL2L1, BIRC2, BIRC3, BIRC5, BIRC7, BRCC3, CALR, CAPN1, CAPN2, CAPN3, CASP4, CASP8, CD14, CD24, CXCR4, DEFA1, DEFB1, FGA, FGB, FGG, FN1, GBP5, HMGB1, HMGN2, HSP90AA1, HSP90AB1, HSPA4, HSPA8, ID1, IFNAR1, IFNAR2, IFNGR2, IL10, IL10RB, IL1A, IL33, IRF3, IRF5, MYD88, NLRP1, NLRP12, NLRP3, NLRP6, NOD2, PRKCD, S100A8, S100A9, SAP130, SDC2, SDC3, SDC4, SUGT1, TLR2, TLR4, TLR8
